Gene lists read by software from the paper's tables and supplementary files (Rummagene). Names were converted to human gene symbols, whatever the organism studied; row order is not kept.

Genes (6): SPATA6, UTRN, SCCPDH, ZBTB24, WDR37, ABCA1
Column: JCLA-35-e23714.nxml--Host_gene
Caption: In order to confirm the validity of our RNA‐seq results, three random upregulated circRNAs (hsa_circ_01**3**)  Six circRNAs were selected to perform further PCR validationABCA1ZBTB24WDR37UTRNSPATA6SCCPDH

Paper: PMC8059755
